Gene lists read by software from the paper's tables and supplementary files (Rummagene). Names were converted to human gene symbols, whatever the organism studied; row order is not kept.

Genes (6): C2 C3 C4A C5 C6 C7
Column: elife-60225-supp4.xlsx-epi_final_markers-Unnamed_5
Caption: and luminal lineages were not fully established yet (Figure 6F; Figure 6—figure supplement 2A–E; **Supplementary file 4**)  Genes differentially expressed between UGS explants clusters

Paper: PMC7644213
